Paper: PMC8145441 (part 4 of 4)
Gene lists read by software from the paper's tables and supplementary files (Rummagene). Names were converted to human gene symbols, whatever the organism studied; row order is not kept.

Column: REVISED_Supplementary_Table_2_light.xlsx-f_HS_HNS_5hmC-Gene
Genes (595): AAK1, ABCA9, ABHD12, ABITRAM, ABLIM3, ACAN, ACTN1, ADCY7, ADGRG5, ADK, ADTRP, AFF3, AGAP1, AHI1, AIG1, AIPL1, ALS2CL, AMBRA1, ANAPC15, ANK2, ANKFY1, ANKLE2, ANO2, AOC3, AOPEP, AR, AREL1, ARHGAP10, ARHGAP15, ARHGAP24, ARHGEF10, ARID5B, ARRB1, ARSG, ASAP2, ASCC1, ASCL5, ASIC1, ASTN2, ATF1, ATG9A, ATP11B, ATP2B2, ATP5ME, ATP6V0D1, ATP8B4, ATXN3L, AUTS2, BCL2, BCL2L11, BCL7B, BEGAIN, BICD1, BIK, BLK, BLTP3A, BRD3, BTBD18, BTBD9, C10orf71, C12orf76, C1QC, C2, C2orf68, C3, CACNA1A, CACNA1C, CACNA2D1, CALML3, CAMKMT, CAPN12, CASC3, CBY3, CC2D2A, CCDC121, CCDC182, CCNA1, CD247, CD6, CD63, CDA, CDCA2, CDH18, CDH23, CDH26, CDH4, CEP43, CFAP61, CHD5, CHID1, CHTF8, CISD3, CLEC12A, CLEC4E, CLMB, CLN8, CLPB, CMIP, CMTM7, CNTN4, COL11A2, COL20A1, COL23A1, COL3A1, COLEC12, COMMD1, COMT, COPG2, COTL1, CPNE9, CPQ, CPSF4L, CRH, CTIF, CUX2, CYFIP1, CYP11A1, CYP1B1, CYTH4, CYYR1, DCAF5, DDAH1, DDC, DDR2, DHPS, DIP2A, DLGAP4, DLX5, DNAH7, DNAJB1, DNAJC12, DNM1L, DNM3, DNMBP, DOCK10, DPP9, DTNB, E2F2, EBF3, ECT2, EIF3B, EIF4G3, EIPR1, ELF3, ELMOD3, ELP6, EML1, EPHA2, ERBB3, ERCC4, ETV3L, ETV6, FAM117B, FAM120A, FAM186B, FAM20C, FARP2, FBLN1, FBLN2, FCRL2, FHAD1, FRMD4A, FRS2, FSD1L, FUT8, FYB2, FZR1, GAB2, GABBR1, GAS7, GDAP1, GDF1, GDPD1, GEM, GFI1B, GFY, GIMAP8, GIPC2, GMDS, GNG7, GPA33, GPC6, GREM2, GRHL1, GSAP, GSDMA, GSG1L, GSN, GTF2H1, GUCY2D, GUK1, GYS1, HCRTR1, HDAC4, HINT2, HIP1, HIVEP3, HK1, HK3, HLCS, HM13, HMG20A, HNRNPA1, HOXA10, HOXA4, HOXD12, HPS4, HRH1, HROB, HSF2BP, HYCC1, IFNGR2, IFT140, IGF2R, IKZF1, IL2RA, IL40, INPP4B, INTS3, IPO9, IRF5, IRF8, ITGA6, ITIH1, ITLN1, ITPR2, ITPRIPL2, ITSN2, JPH3, KAZN, KCNA1, KCNAB2, KCND1, KCNJ15, KCNMA1, KDM1B, KIAA0513, KIAA0930, KIF13B, KLC2, KLF13, KLF4, KLHDC8A, KLHL22, KNDC1, KNG1, KPNA6, KPTN, KREMEN1, KRT79, KRTAP4-3, LAMC3, LDB3, LDHD, LEPR, LEUTX, LGALS9, LGR4, LIN28B, LIPE, LMLN, LMNA, LNX1, LRBA, LRCH1, LRMDA, LRP8, LRRC1, LYVE1, MACF1, MAD1L1, MAEA, MAGI1, MAN2C1, MAP3K13, MAPRE3, MARVELD1, MAST1, MAST4, MBD5, MBOAT1, MBP, MBTPS1, MCF2L, MCF2L2, MCTP1, MFSD2B, MICALL1, MICB, MIS18BP1, MPRIP, MROH6, MRPL19, MRTFB, MS4A12, MSRA, MT2A, MTMR12, MXD1, MYH10, MYO1D, MYOM2, N4BP2L2, NAA15, NAGK, NALF1, NAV1, NAV2, NCEH1, NCF4, NCK2, NCOR1, NCOR2, NDE1, NDRG2, NELFA, NFKBIZ, NGEF, NHLH1, NIN, NINL, NIPSNAP3B, NOD1, NOS1AP, NOSTRIN, NPHP4, NR3C2, NRXN2, NRXN3, NT5C, NTN1, NUBPL, NUP210, NXN, OASL, OPTC, OR4C12, PAEP, PALLD, PALM2AKAP2, PARVA, PAX5, PBRM1, PBX1, PCDH17, PCDH7, PCGF3, PCGF6, PCNX2, PCSK6, PCYOX1L, PDC, PDCD10, PDSS1, PDZRN3, PECAM1, PELI2, PFKFB3, PFKP, PHGR1, PHLDB1, PIGU, PIK3R5, PIP, PITPNM1, PITRM1, PKD2L1, PKIB, PLA2R1, PLCD1, PLEC, PLEKHG4B, PLEKHM3, PLEKHO1, PLXNA1, PNLDC1, POFUT2, PPEF1, PPFIA1, PPL, PPP1R37, PPP2R2D, PPP3CC, PPT1, PRAG1, PRDM15, PREX1, PRIMA1, PRKAB1, PRKAG1, PRKAG2, PRKCA, PRKCH, PRKDC, PSAP, PSEN2, PTDSS2, PTPRE, PTPRG, PTPRJ, PTPRR, PUS10, QSOX1, QTGAL, QTMAN, RAB11FIP1, RAB11FIP4, RAB2B, RAP1GAP2, RAPGEF5, RARA, RASA3, RASGRF1, RBM19, RBM24, RBM47, RBMS2, RECK, REST, RETNLB, RFLNA, RGL2, RIBC1, RIN3, RMC1, RMDN3, RNF112, RNF207, RNF214, RNF220, RNF39, RORA, RPH3AL, RPL23, RPS6KA2, RRM2, RSPO1, RUNDC3A, RUNX1, RYBP, RYR3, S100A11, S100A5, SALL3, SART1, SASH1, SBNO2, SCAF8, SCML4, SCN8A, SCYL1, SDE2, SDK1, SDS, SEC16A, SEC22B, SETBP1, SETD2, SETD6, SGCZ, SH3PXD2A, SH3PXD2B, SHANK2, SHROOM2, SIGLEC1, SIPA1L2, SKI, SKIC2, SLAMF8, SLC10A1, SLC12A8, SLC17A5, SLC1A2, SLC22A23, SLC22A3, SLC2A7, SLC2A9, SLC38A1, SLC41A3, SLC6A3, SLC8A3, SLCO1A2, SMAD7, SMAGP, SMARCAL1, SNCA, SND1, SNTB2, SNTG2, SORBS1, SORCS2, SOX18, SP110, SPATA3, SPIDR, SPTLC1, SST, ST14, ST3GAL5, ST7, STARD13, STARD8, STIM1, STK17B, STK38L, STRIP1, STUB1, SULF2, SUMF1, SURF6, SVIL, SYNGAP1, SYT17, SYT4, SYTL2, TAP2, TBC1D14, TBC1D16, TBCD, TCEA2, TCF7L2, TDRD6, TEC, TENM2, TET2, TFB1M, TGFBI, TGFBR3, TIAM1, TKT, TLE3, TLN2, TLR5, TMEM120B, TMEM131L, TMOD3, TMTC1, TNRC18, TNXB, TOX2, TPD52L2, TRAF3IP3, TRERF1, TRIM10, TRIM4, TRIM58, TRIO, TRIOBP, TRRAP, TSHZ2, TSNARE1, TSPAN18, TSPAN4, TTC19, TTF2, TXLNA, TXNRD3, UBAC2, UBE3C, UBTD2, UMOD, UNC13B, UPK3A, USP35, USP47, USP49, UST, UVRAG, VSIG1, VWA8, VWF, WASHC5, WDR27, WDR46, WSCD1, WWC1, XKRX, XYLT1, XYLT2, YAE1, ZBTB38, ZCCHC24, ZEB2, ZFAT, ZFHX3, ZNF280B, ZNF282, ZNF497, ZNF517, ZNF526, ZNF623, ZNF710, ZNF75A, ZNF76, ZNRD2

Column: REVISED_Supplementary_Table_2_light.xlsx-g_MSS_HS_BS-Gene
Genes (428): ABCA10, ABCB8, ABHD16A, ABLIM1, ACCS, ACSBG1, ADAMTS17, ADAMTSL1, ADARB2, ADD1, ADGRD1, ADGRG6, AFAP1, AFF3, AGBL1, AGO2, AIF1L, ALG6, ALKAL2, AMZ1, ANKAR, ANKRD29, ANKRD45, AP1M1, APLP2, ARHGAP35, ARHGAP6, ARHGEF10, ARHGEF17, ARHGEF26, ARID1B, ARIH2, ARPC4-TTLL3, ASCL4, ATG13, ATP13A4, ATP2C2, AURKC, BABAM2, BAIAP2L2, BBS5, BCL6, C16orf78, C16orf96, C6orf120, CACNA1C, CADM2, CAND2, CASK, CATIP, CC2D1B, CCDC14, CCDC184, CCDC60, CCDC90B, CCDC93, CDCA2, CDH1, CDH13, CDH18, CDH4, CDK18, CDKL2, CDKN2A, CEP57L1, CHEK1, CHMP1A, CHRNA1, CHST11, CLDN9, CLMN, CLMP, CLRN2, CNOT8, CNTN3, COASY, COL1A1, COL26A1, CPNE8, CPVL, CREBBP, CREM, CRISPLD1, CRISPLD2, CSMD1, CSRP2, CTIF, CTNNA2, CWF19L1, CYP24A1, CYP26C1, DALRD3, DCAF5, DCLK2, DDB2, DDX28, DDX54, DEFA4, DEMA1, DENND2B, DGKZ, DIP2C, DIS3L2, DLG2, DMKN, DMXL2, DNAAF5, DNAH17, DNAJC13, DNAJC21, DND1, DNMT1, DPH1, DPYSL3, DRAXIN, DUSP29, DUSP3, E4F1, EBP, ELMO1, EMID1, EPC2, EPN2, ETS2, FAF2, FAM89A, FAN1, FANCD2, FARP2, FBXO15, FBXO25, FEZ2, FHIP1A, FIGLA, FIMP1, FNDC1, FOSB, GADL1, GFUS, GHRHR, GLI3, GLP2R, GLRA1, GPD2, GPR63, GPRC5C, GRIA2, GRIN2A, GSTM3, GULP1, GYG1, GZF1, H2AC19, HAAO, HDAC4, HERC2, HLA-DQB1, HLA-DRB1, HMG20B, HMGA1, HOXB9, HOXC4, HOXD10, HPN, HPS1, HS3ST3B1, HSPA12B, HTR2B, HYLS1, IFT52, IGF2BP1, INPP5A, INSIG1, IQSEC2, ITSN2, IZUMO2, KCNAB2, KCTD1, KDM4C, KLK6, KMT5A, KRT39, LAMA3, LDB3, LHPP, LHX5, LIMA1, LLGL2, LMNTD1, LOXHD1, LRP2, MAGIX, MAK16, MAN1C1, MAP1S, MAP4, MAP7, MAPK8IP3, MAPK9, MB21D2, MCCC2, MCF2L, MCM2, MGAM2, MGRN1, MID1, MLLT11, MLLT6, MN1, MOV10L1, MRPL33, MTMR7, MUC5B, NAALADL2, NCAPD3, NDUFV2, NEBL, NEU3, NFIX, NID1, NLRP6, NLRP7, NPAS2, NPEPPS, NPLOC4, NR2F1, NUAK1, NUDT3, NUP160, NXN, NXPE3, NXPH4, ODAD4, OGFOD3, OPCML, ORAI2, PABPC5, PAF1, PALLD, PANK2, PAPSS2, PARP11, PARVB, PATJ, PAX6, PAX9, PCGF1, PCSK1, PDE4D, PDE5A, PDE7A, PDGFRL, PDZD2, PDZD7, PEMT, PEX14, PEX5, PGCKA1, PGRMC1, PHEX, PHF13, PIGG, PITPNC1, PKD1L2, PLA2G2C, PLEC, PLS3, PNPLA1, POM121L12, POR, PPP1R16A, PPP1R27, PPP2R2C, PRKAR1B, PRPS2, PRR5, PRR5-ARHGAP8, PRRC2A, PSAP, PTCRA, PTDSS2, PURG, QRFPR, RAB33A, RALB, RANGAP1, RASSF2, RBM44, RCBTB2, RCCD1, REDIC1, RGS20, RIT2, RNF130, RNF168, RNF6, ROPN1L, RORB, RPL9, RPS6KC1, RPTOR, RRP12, RRP1B, RTL4, RTN4RL1, RTN4RL2, RTP1, RUNX1, RXFP3, RYR1, SAMD4A, SATB2, SCN4B, SDC3, SDS, SERPIND1, SERPINE1, SETD6, SEZ6L2, SF1, SFT2D3, SGCE, SGK1, SGK3, SGTA, SIRPG, SIRT6, SLC12A7, SLC16A12, SLC17A4, SLC22A23, SLC25A4, SLC25A43, SLC30A9, SLC34A1, SLC38A5, SLC43A1, SLC6A9, SLIRP, SLX4IP, SMCO4, SMYD3, SNED1, SNRNP48, SNX9, SORCS2, SOWAHA, SPACA4, SPACDR, SPAG6, SPIB, SPRYD4, SPTBN2, SRGAP1, SRRM4, SRSF5, SS18, SSBP3, STX17, STX2, SYNPO2L, SYNPR, SZT2, TAFA5, TAL1, TANGO6, TBC1D5, TCAF1, TCTN2, TENM2, TENM4, TEX12, TGFBI, TIAM1, TMEM100, TNIK, TOX3, TPD52L3, TPK1, TPM1, TPST1, TRAPPC12, TRAPPC9, TRMT5, TRPV3, TSC2, TTC24, UBE2E2, UBN2, UBTD2, UBXN11, UIMC1, USP10, USP2, USP30, USP9X, UTF1, UTP6, VAC14, VASN, VCAN, VPS35L, VSNL1, VWA3B, WDR13, WNT3, WNT8B, WWC3, WWOX, WWP2, XBP1, XPA, YEATS2, YIPF1, YIPF4, ZBTB20, ZC3H12A, ZCCHC10, ZDHHC14, ZDHHC16, ZFHX3, ZKSCAN2, ZNF135, ZNF148, ZNF365, ZNF385B, ZNF503, ZSCAN18

Column: REVISED_Supplementary_Table_2_light.xlsx-h_MSS_HS_5mC-Gene
Genes (420): A2M, A3GALT2, ABTB3, ACTBL2, ACYP2, ADAMTS9, ADCY9, AKAP13, ALKBH3, ALOX5, ALPK3, AMPD2, ANK1, ANKRD50, ANKS1B, AP1G2, ARFGEF3, ARHGAP26, ARHGAP6, ARHGEF10, ARHGEF10L, ARHGEF15, ARMCX1, ARMCX5, ARMH1, ARMH4, ARNT2, ARPC4, ATAD3B, ATE1, ATXN1, BACH2, BAIAP2, BARX1, BBS1, BCL2, BCL6, BDKRB1, BMAL1, BPGM, BRD2, BRD3, BRF1, BRICD5, BRSK2, BTBD9, C14orf132, C1QTNF2, C1orf174, C2CD2, C2CD2L, CACNG6, CALCA, CALCB, CAMTA1, CAPN2, CARHSP1, CARS1, CASD1, CBFA2T2, CCDC157, CCDC34, CCL24, CD79B, CD8A, CDC14B, CDC16, CDH13, CDH23, CDKAL1, CDKN2A, CDKN3, CDX1, CEMIP, CEP162, CEP170B, CHRNB3, CLDN24, CLIP4, CNGB1, CNTRL, COG1, COPRS, CPNE4, CRTC1, CRY1, CSNK1E, CUX2, CYB5D1, CYP2E1, DAB1, DAB2, DCAF6, DCDC2C, DCT, DDC, DDOST, DDX10, DDX31, DECR2, DHCR24, DIPK1C, DKC1, DLGAP2, DNAH11, DNAH17, DNAH9, DNAJB14, DNAJC16, DOCK1, EEFSEC, EGF, ELFN1, EMX2, ENC1, ENOX1, ENPP6, EP400, ERICH1, ERO1A, ETV4, ETV5, ETV6, EVPL, EXT2, FAH, FAM110C, FARP1, FAT4, FBXO15, FCAR, FDX1, FERMT3, FHIT, FLNA, FMNL1, FNDC1, FOXE1, FRA10AC1, FSIP1, GALNT10, GALNT18, GCA, GDPD5, GET3, GET4, GJB3, GLI2, GNB1, GRAP2, GRIN2B, GRK2, GRK7, GTF2IRD1, GTF3C1, GTSE1, HARS1, HCAR2, HEATR3, HEATR4, HGS, HIVEP3, HLA-DMB, HLA-DRB1, HMGCL, HNF1B, HSPB9, HTATSF1, IL21R, ILF2, INA, INO80D, IRS4, ISLR2, ITFG2, ITGA11, JAKMIP1, JAZF1, JPH1, KCNAB1, KCNIP1, KDM6B, KIRREL1, KNL1, KTN1, LAMC1, LHFPL2, LIMS1, LIPJ, LPGAT1, LRCH1, LRP1, LRRC73, LUC7L3, LYNX1, LYPD4, MAB21L4, MACROD1, MACROD2, MAD1L1, MAGOH, MAML3, MAP2K7, MAP3K20, MAPT, MGAT5, MITF, MMP13, MPIG6B, MROH1, MSI1, MVK, MYADML2, MYG1, MYH14, MYO10, NAPA, NCBP2, NEK7, NELFA, NEURL4, NFAM1, NME6, NOTCH1, NPAS2, NPTX1, NRSN1, NSMF, NTNG2, OARD1, OLIG3, PACS2, PAGE5, PALLD, PALM, PARD3B, PAX7, PCCA, PCDHB9, PCDHGA4, PEMT, PFKP, PHACTR3, PHF21B, PHLDA1, PHYHIP, PIK3C3, PIK3CG, PKLR, PLAAT3, PLAU, PLCXD3, PLEKHA7, PLOD3, PLPP3, PLXNA1, POMGNT2, POU3F3, POU5F1, PPFIA1, PPP2R2B, PRDM6, PRKAG2, PRKCA, PROM2, PRPS2, PRPSAP2, PRR23A, PSKH1, PTGR3, PTK2, PTPRE, PTPRN2, PYGM, RAB11FIP4, RAD51B, RAPGEF1, RAPGEF6, RASIP1, RBFOX1, RBM47, RBMXL3, RERG, RFTN1, RGL1, RGS12, RGS2, RHOBTB1, RHOJ, RILP, RIPOR2, RNF216, RNFT1, ROBO1, ROBO2, ROBO3, RP1L1, RPIA, RPS25, RPS3, RPS6KA2, RPS6KC1, RPTOR, RRAD, RRAGB, RREB1, RRP12, RUNX2, RUNX3, RXRB, S100A9, SAE1, SAMD12, SBNO2, SCIN, SDC4, SDE2, SDK1, SEC61A2, SELENOS, SERINC2, SERPINB2, SERTM1, SF3B5, SFXN5, SH3RF1, SH3RF3, SHD, SIPA1L3, SKI, SLC12A4, SLC17A6, SLC1A3, SLC23A2, SLC35B1, SLC36A1, SLC52A3, SLC6A5, SLC7A1, SLC7A5, SLX4IP, SMOC2, SMU1, SNRPE, SNX16, SORCS2, SP9, SPATA32, SPG7, SPIB, SPTBN1, SRL, SRPK1, SRRM3, SRSF4, SRSF5, STARD13, STAT4, STK32C, STXBP2, SUPT3H, SYNE2, SYTL3, TAF4, TANC1, TC2N, TCEA1, TCF4, TGFBI, TGFBR3, TJP3, TLE2, TMEM132D, TMEM181, TMEM240, TMEM63A, TMEM91, TMEM95, TMF1, TNIK, TNPO2, TNR, TNRC18, TNS2, TP63, TPRG1L, TRRAP, TSNARE1, TTC39A, TTLL5, TTLL6, TYR, UBA6, UBE2O, UBXN4, USP1, VTA1, VWCE, VWF, WDR97, WWC2, WWOX, XPO4, YIF1A, ZBTB17, ZBTB44, ZCCHC10, ZCCHC14, ZFYVE27, ZFYVE28, ZHX1-C8orf76, ZIC1, ZNF169, ZNF185, ZNF225, ZNF311, ZNF341, ZNF385D, ZNF652, ZNF780A

Column: REVISED_Supplementary_Table_2_light.xlsx-i_MSS_HS_5hmC-Gene
Genes (387): A3GALT2, ABCB8, ABHD12B, ACTBL2, ACTN4, ACYP2, ADAM10, ADARB2, ADRA2B, AFAP1, AHDC1, AHNAK, AIG1, ALDH2, ALPK3, AMHR2, AMZ1, ANKMY1, ANKRD46, ANXA13, ANXA2, AP1B1, AP1G2, ARHGAP15, ARHGAP26, ARHGAP42, ARHGDIA, ARHGDIB, ARHGEF10L, ARID1B, ARK2C, ASAP1, ASAP3, ATAD3B, ATG7, ATP10B, ATP11A, ATP13A2, ATP5PB, B3GALT2, B4GALNT1, BAIAP2, BANP, BARX1, BCAR3, BCAS1, BEGAIN, BEX5, BLNK, BLTP3A, BMAL1, BPIFB2, BTNL9, C1QB, C1orf116, C1orf174, CA7, CABIN1, CALN1, CARD11, CARD9, CATSPERT, CCDC85C, CCL24, CCND2, CD53, CDC37, CDH18, CELSR3, CFDP1, CIMIP5, CISD3, CIT, CLASP2, CLIP4, CLMB, CNTNAP2, COL11A2, COL16A1, COL1A1, CRY1, CSNK1E, CUX1, CUX2, CWF19L1, CYP2B6, DAB1, DAB2, DACT2, DAPK2, DDHD1, DDX21, DECR2, DEPP1, DGCR2, DIP2C, DIXDC1, DLGAP2, DLGAP4, DMKN, DMXL1, DNAH17, DNAJC12, DNAJC13, DNASE1, DNMBP, DNTTIP1, DOCK2, DPPA2, DTYMK, DYSF, EBF3, EEIG1, EEIG2, EEPD1, EFEMP1, EFNA5, EGF, EGLN2, EIF4B, ELFN1, ELMO1, EMG1, ENPP6, EPHA5, EPHA8, EPHB6, EPHX1, ERBB3, ERC1, ETNK1, EYA1, FAM53C, FAM76B, FANCC, FASN, FBLN1, FBN3, FBXO25, FCAR, FER1L6, FGF1, FHIT, FIG4, FKBP5, FLAD1, FMN1, FOXP1, FRMD4A, GABPB2, GALC, GALNT18, GALNT2, GALNT3, GDPD5, GFUS, GK, GLI2, GMPR, GNGT2, GPX5, GRIP1, GRK5, GRM6, GTF2IRD1, GTF3C1, GTSE1, HARS1, HCAR2, HERC5, HEYL, HLA-DOA, HMGCL, HOXC10, HPS1, HTRA4, IFFO2, IGSF10, INPP4B, IQSEC1, ITSN2, JMJD8, JPH1, KALRN, KBTBD11, KCMF1, KCNAB1, KCNN1, KDM5A, KDM6A, KDM8, KDSR, KIF1B, KIF4A, KLF13, KPNB1, KRT18, KRTCAP3, LARGE1, LCLAT1, LEKR1, LGR6, LIMS2, LMTK3, LNX1, LPP, LRRC30, LRRC43, LRRC8B, LRRC9, MACROD1, MAFF, MAP2K5, MAP3K20, MAP3K3, MECP2, METTL1, MGMT, MITF, MLEC, MMP13, MOS, MRPL54, MSI1, MSI2, MTCL2, MTUS2, MUC4, MYBPC3, MYMK, MYO15A, NALF1, NAPA, NEDD4L, NFIX, NHEJ1, NLRP7, NOTCH1, NOTCH4, NRG3, NSD2, NTM, OCLN, ONECUT2, OR5I1, OXTR, PACS2, PCBP3, PCSK5, PDGFC, PDZD2, PEX14, PHACTR3, PHKB, PIGT, PIGU, PIPOX, PITX2, PKD1, PKIG, PKN3, PLAU, PLCL1, PLXNA1, PLXNA2, PNPLA1, POPDC3, PPP1R1C, PPP2R2B, PRDM6, PRKAG2, PRKCH, PRPF39, PRPS2, PTCD3, PTPRN, PTPRN2, PXDN, PYGL, RAB3B, RAB40B, RAD23B, RAP1GAP2, RAPGEF1, RBFOX1, RBKS, RBM11, RCOR1, REEP3, RGS12, RHPN2, RNF216, RNF40, RPA3, RPL34, RPTOR, RUNX2, RUVBL1, RXRA, SACK1A, SALL3, SAMTOR, SCD, SCIN, SDE2, SEC61A2, SELENOS, SERINC2, SERPINB2, SETX, SHB, SHH, SHROOM3, SLC10A1, SLC22A1, SLC22A14, SLC25A34, SLC48A1, SMOC2, SMU1, SNTG1, SPATA24, SPG7, SPINK8, SPTBN1, SPTBN4, SRC, SRSF4, SSBP3, ST20-MTHFS, ST6GAL1, STK38, STX3, STXBP2, SUCLG2, SUPT3H, TACO1, TARS1, TBC1D14, TCF7L2, TCTN1, TDRP, TFAP2D, TFDP3, THBS3, TJP3, TMCO4, TMEM209, TMEM38A, TMEM95, TNPO2, TNR, TOP1MT, TPRG1L, TRAPPC9, TRIM2, TRRAP, TTC24, TTC39A, TTF2, TTLL5, TUB, TVP23A, TXNRD1, UBA5, UBAP2L, UBE3C, UBTD2, UBXN11, UNC13B, USP24, USP3, WAC, WDR19, WDR20, WDR7, ZBBX, ZBTB17, ZC3H3, ZC3HAV1, ZHX3, ZMYND11, ZNF277, ZNF311, ZNF423, ZNFX1, ZNRF1

Column: REVISED_Supplementary_Table_2_light.xlsx-j_MSNS_HNS_BS-Gene
Genes (558): ABCF2, ABCG5, ABR, ABTB3, ACER1, ACOT4, ACOX3, ADAMTS14, ADAMTS16, ADAMTS3, ADAMTS9, ADARB2, ADCY5, ADGRL4, AFG2A, AGAP1, AGBL4, AGBL5, AGL, AGPAT5, AK5, AKAP19, AKIRIN1, AKT2, ALG14, AMOTL2, AMZ1, ANAPC15, ANKRD13C, ANKRD52, AP1M1, AP1S1, AP2A2, ARHGAP45, ARHGAP6, ARL6IP1, ARMCX2, ARNT2, ARPC3, ARPC5L, ART5, ASB16, ASH2L, ASPSCR1, ATCAY, ATG9B, ATM, ATP11A, ATP13A2, ATP2B2, ATP2B4, AXIN2, B3GALT4, B3GAT3, B9D2, BARX2, BCL2L10, BCOR, BET1, BLVRA, BMAL2, BMP5, BRAF, BRD10, BRD2, BRINP2, BRK1, BTN3A1, C1orf162, CABIN1, CACNA1B, CACNA1E, CACNA1H, CACNA2D2, CALM3, CAMK1, CAMKK1, CAMSAP3, CAPN5, CAPZB, CARD11, CARD8, CASP9, CBFA2T3, CCDC185, CCDC62, CCNA1, CCNT1, CCR7, CD320, CD79B, CDC14A, CDC34, CDKL1, CDKN1C, CELF1, CELF2, CES4A, CFAP47, CFAP65, CFAP68, CGB1, CHL1, CHN1, CIB4, CLIC2, CMKLR1, CNFN, COBL, COG2, COG8, COL19A1, COL20A1, COL5A1, COMMD3, COQ10B, CPED1, CPT1A, CREM, CRHR2, CROCC, CRYL1, CRYM, CSF1R, CSTF2, CTIF, CTNNA2, CTSL, CYTH1, CYTH3, DAB2IP, DACH2, DAO, DAXX, DCC, DEFB121, DENND6A, DEPTOR, DIP2C, DISP3, DNAAF9, DNAH17, DNAH8, DNAJC10, DNAJC2, DOCK5, DOK6, DPP10, DRC2, DUSP18, DVL1, DYNC1I1, EBLN2, ECE1, ECHDC3, EEFSEC, EGFLAM, EHMT1, EHMT2, EIF3D, ENO4, EPB41L5, EPHA4, EPX, ERO1A, ESRRG, EWSR1, EXOSC7, EYA1, F8, FAAH, FAM107B, FAR1, FARS2, FAT1, FBXL12, FBXL18, FEZ2, FEZF2, FGR, FH, FHIP2A, FHIP2B, FIP1L1, FMNL2, FOXN2, FOXN3, FRMD6, FSTL3, FYN, GAD1, GAL3ST1, GALM, GANAB, GARRE1, GAS2L3, GAS7, GDF6, GFPT1, GHRH, GIPC2, GLIPR2, GLT1D1, GMEB2, GNB4, GOLGA3, GOLGB1, GPATCH2L, GRK1, GRK4, GSTO1, GSTO2, GSTP1, GUK1, GULP1, HAX1, HCST, HDAC4, HDGF, HECTD1, HELT, HENMT1, HIP1, HK1, HLA-DQA2, HLTF, HMCN2, HMGA2, HMGXB3, HNRNPUL1, HOOK3, HOXA2, HS1BP3, HS3ST3A1, HSPA12B, HSPG2, IFT140, IGFL2, IL12RB1, IL36B, INPP5D, IPO13, IRAK2, JOSD2, KATNAL1, KBTBD2, KBTBD6, KCNB1, KCNN1, KCTD6, KDM2B, KDM3B, KHDRBS3, KIAA0232, KIF1C, KIF5B, KIRREL3, KLF7, KLHDC2, KLHL17, KLHL35, KLHL7, LCAT, LCN9, LDHAL6A, LIMK1, LITAF, LMOD1, LOX, LPCAT1, LRPPRC, LRRC27, LRRK1, LRRN1, LY6D, MACF1, MAD1L1, MAEL, MAP3K5, MAPRE3, MARK1, MBNL2, MCF2L2, MED21, MICALL2, MINDY4, MIPEP, MKX, MNT, MOB1A, MOB3A, MOCS2, MOG, MPHOSPH9, MRGPRE, MROH1, MRPL3, MRPL44, MRPL50, MSI2, MSLN, MSRA, MTHFD1L, MTNAP1, MVB12B, MYH2, MYL3, MYO18B, MYO1A, MYT1L, N4BP1, NAA16, NAT16, NCAM2, NCOA2, NCS1, NDRG2, NEDD4, NEK6, NFKB1, NFKBIA, NIN, NINL, NKX3-2, NLK, NMRAL1, NOC3L, NPPC, NR2C1, NR2F1, NSDHL, NTN1, NTRK1, NWD1, ONECUT3, OR5H15, OR6S1, OSBPL7, OTX1, OTX2, OVOL1, P2RX5, PACRG, PASK, PAX5, PCDHB12, PCDHB15, PCDHB16, PCDHB3, PCDHB4, PCDHGA4, PCLO, PCMT1, PCNX4, PCSK1N, PCSK9, PCYT2, PDHX, PDIA5, PDRG1, PDZD9, PER3, PFDN6, PGBD5, PHEX, PHF19, PIP5K1C, PKHD1L1, PKN2, PLCL2, PLD3, PLEKHG6, PLPPR5, PLSCR2, PNMA2, PNPLA7, PODNL1, POLE3, POLG, POLN, POLR3C, PON3, POU2AF2, PPP2R5B, PPP6R2, PRKAR1B, PRKCA, PRKCH, PRKCZ, PRPF38B, PRRT3, PSMB9, PTCHD4, PTPN3, PTPRF, PTPRG, PXN, RAD51D, RAMP3, RANGAP1, RARA, RARG, RASAL1, RBBP9, RBFOX2, RBMS1, RBX1, RCC2, REPS1, RESF1, RETREG1, RFLNB, RIMBP2, RIN3, RNF14, RNF141, RNF150, RNF207, ROBO2, RP9, RPL41, RPLP0, RPS6KA3, RPTOR, RRAS2, RSAD2, RTBDN, SC5D, SCFD1, SCN3A, SDC1, SEC23IP, SERBP1, SERPINB6, SETD1B, SFPQ, SGCE, SH3PXD2A, SHROOM2, SIN3B, SIRT2, SKOR1, SLAIN2, SLC12A9, SLC1A4, SLC25A47, SLC26A8, SLC2A12, SLC37A2, SLC44A2, SLC44A3, SLC52A1, SLC52A2, SLC6A19, SLC7A8, SLC9A2, SLCO2B1, SLCO3A1, SLFN12, SMIM10, SMPD4, SNAPC2, SNTA1, SNX29, SNX6, SORT1, SOX18, SOX5, SPATA13, SPEG, SPINT2, SPOCK2, SREBF1, SSNA1, ST3GAL3, ST8SIA1, STOX2, STYK1, SUN3, SUOX, SVIL, TATDN2, TBX1, TBX5, TCERG1L, TECPR1, TENM4, TENT5A, TERF2, TES, TESC, TESMIN, TFAP2D, TGFBR3, TIAM2, TK2, TMC1, TMC6, TMCC3, TMED9, TMEM108, TMEM130, TMEM164, TMEM176B, TMEM200C, TMEM217, TMEM9, TMPRSS13, TMTC1, TNIK, TP63, TRAM2, TRAPPC9, TRDN, TRIM46, TRPS1, TSNARE1, TSPEAR, TTC13, TYRO3, UAP1, UBE2W, UBE3C, UBE3D, UFSP1, UGGT1, UNC45A, UQCC4, UQCR10, UVRAG, VIPR1, VPS33A, VTA1, WDR41, WDR90, WNT11, WSCD1, YBX3, YIF1B, YWHAG, ZBTB14, ZC3H12D, ZC3H14, ZFP37, ZMPSTE24, ZNF214, ZNF236, ZNF287, ZNF311, ZNF32, ZNF337, ZNF507, ZNF528, ZNF583, ZNF614, ZNF787, ZNF839, ZNF862

Column: REVISED_Supplementary_Table_2_light.xlsx-k_MSNS_HNS_5mC-Gene
Genes (467): ABCA12, ACAP2, ACOT7, ACOX3, ACSL1, ACTN1, ADARB2, ADCY4, ADGRV1, ADPRHL1, AGAP1, AGPAT3, AIF1L, AK5, AKT1, AMY2A, AMZ1, ANKRD42, ANKRD44, ANKRD46, APOH, ARHGAP10, ARHGAP22, ARHGEF10, ARHGEF16, ARHGEF3, ARID1A, AS3MT, ASB16, ASIC1, ASL, ATF6B, ATP11A, ATP2A3, ATP6V1C1, ATP8B1, ATPAF1, ATXN1, AZIN1, B3GAT1, BAHD1, BANP, BBS9, BECN1, BICRAL, BLOC1S2, BPI, BRAT1, BRINP2, C17orf58, C1QTNF12, C2orf80, C3, CAB39, CACHD1, CACNA1G, CAMTA2, CASP12, CCDC185, CCNY, CCR5, CDC34, CDH8, CDK14, CDKN1C, CDYL, CEBPZOS, CEP152, CFAP410, CFAP54, CFAP92, CFDP1, CHD3, CHD7, CHST7, CHUK, CIC, CISD1, CLMN, CNOT4, COL12A1, COPS9, CORO1C, CREM, CRYAA, CST7, CTNNBIP1, CTNNBL1, CTSB, D2HGDH, DAAM1, DAPL1, DCAF5, DCLRE1C, DDIT4L, DDX18, DDX27, DDX5, DFFA, DHDH, DHRS7C, DNHD1, DNMT3L, DRC9, DSCAML1, DTL, DUSP22, DYNC2LI1, E4F1, ECHDC3, EGFLAM, ELP5, ENPP6, EPHA3, ERI3, ESRRG, ESYT3, EVX1, EXD2, EXOC4, EXT1, EXT2, EXTL3, EYA4, FAM163A, FAM24B, FAM89B, FAT1, FAT4, FBXL17, FBXL3, FCGBP, FER1L6, FGF12, FGF14, FGF19, FILIP1L, FNIP2, FOXN3, FOXP3, FRS2, GABRA1, GABRQ, GALNT13, GALR1, GEM, GEMIN5, GEMIN8, GLDN, GLI3, GLS, GM2A, GMDS, GMEB1, GML, GNB1L, GOLGA3, GOLT1A, GPANK1, GPR12, GPR162, GRID1, GRIN2D, GRM7, GSDME, GSTO2, GTF2F1, GTF3C3, HAO1, HDAC1, HDAC4, HDAC9, HEG1, HINFP, HIP1, HIPK4, HLF, HPSE2, HS2ST1, HS6ST2, HSBP1L1, HSD11B1L, HSF4, HTR5A, HTRA1, HTT, HYDIN, IBA57, IFIH1, IFT172, IGF2R, INPP4B, INPP5A, IPO13, IPO5, IQGAP1, JAG2, JAKMIP2, JARID2, JAZF1, JPH3, KCNB1, KCNIP4, KCNK2, KCTD1, KDM5B, KDM6A, KIAA0753, KIF2C, KIF5C, KIRREL3, KLC3, KLF13, KLHL5, KLHL8, KLK10, KSR2, LAMC2, LAMC3, LAP3, LCA5L, LGI1, LHFPL2, LIN9, LMF1, LRMDA, LRP5, LRRK1, LTB4R, MAB21L3, MACROD1, MAD1L1, MAP3K4, MARK2, MDP1, METTL9, MGAT4C, MIER3, MLLT10, MLN, MPPED2, MRGPRF, MRTFA, MSH5, MTHFD1, MTMR1, MXRA8, MYBBP1A, MYL12A, NAV2, NBEAL2, NDRG4, NDST1, NEDD9, NELL1, NET1, NFIX, NFYA, NKX3-2, NOS1, NPFFR1, NQO1, NRG1, NRIP2, NTRK1, NUBPL, NXN, OCA2, OR51S1, OR6K2, OSBP2, OSGEP, PACSIN1, PAFAH2, PANX2, PAPSS2, PARVA, PASD1, PCDH12, PCDHA1, PCGF3, PDE1C, PDE3B, PDE9A, PDGFA, PDPN, PDZD2, PEX11G, PHYHIPL, PKD1L2, PKD1L3, PLA2G7, PLEC, PLLP, PLXNA4, PLXND1, POGZ, POLG, POLN, POPDC1, POR, PPFIBP2, PRCP, PRDM16, PRKCA, PRKCI, PRRC2C, PRRT2, PRSS53, PSMA2, PSMA5, PTGIR, PTGS1, PTP4A3, PTPN9, PTPRN2, PVALB, PXYLP1, QTGAL, QTMAN, RAB11FIP4, RAB5C, RAB9A, RABGAP1, RACGAP1, RAET1L, RAI2, RASA1, RASA3, RASGRP2, RASSF6, RBBP7, RBM12B, REEP6, RELB, RERE, RFC2, RGS7, RGS9, RIC3, RIMS2, RIPOR1, RNASE4, ROBO4, RPL36A, RPS7, RRP1B, RUNX2, SALL1, SAMD1, SDK1, SELENOW, SEMA7A, SENP6, SERINC5, SETBP1, SFRP2, SGO2, SH2D3C, SH3RF1, SHANK2, SIGLEC14, SLC15A1, SLC27A1, SLC29A3, SLC37A2, SLC38A2, SLC39A4, SLC44A1, SLC5A6, SLC6A15, SLC7A6OS, SLFN12, SLFN13, SLITRK1, SMAD6, SMAGP, SMARCAD1, SMARCD3, SNPH, SNX29, SORBS2, SORCS2, SOS1, SOX9, SPSB1, SPTBN4, SPZ1, SQSTM1, SRC, SRRT, STIM2, STK24, STK38L, STOML2, STRN3, STX1B, SUCO, SUPT16H, SUPT6H, SYNE4, TAF4B, TBC1D5, TBC1D9, TCEA1, TCEANC, TDG, TEKT4, TENT4B, TEX30, TGFB3, THAP2, THEMIS2, THSD4, TMEM11, TMEM120B, TMEM132D, TOP1, TP53I3, TPCN1, TRAM1L1, TRIM66, TSNARE1, TTBK1, TTC22, TTC31, TUSC3, UBE2V2, UBE2W, UNKL, USP14, USP34, USP4, UTRN, VMA21, VPS35, VPS4B, VPS9D1, WASF2, WDR1, WDR27, WIZ, WNT10A, WNT3, XIRP1, XKR6, ZAP70, ZBTB16, ZCCHC24, ZCCHC8, ZFP90, ZMYND15, ZNF107, ZNF3, ZNF343, ZNF385D, ZNF391, ZNF418, ZNF444, ZNF628, ZNF696, ZNF775, ZNF782, ZNF81, ZNF845, ZNRF1, ZSWIM2

Column: REVISED_Supplementary_Table_2_light.xlsx-l_MSNS_HNS_5hmC-Gene
Genes (419): ABCC1, ABI1, ABI3BP, ABLIM1, ACOT7, ADAMTS2, ADARB2, ADCY2, ADCY4, ADCY7, ADGRA1, ADGRB1, ADGRB3, ADGRD1, ADPRHL1, AFAP1L1, AK5, AKAP5, AKT3, AMPD3, ANK1, ANKFY1, ANKS1A, ARGLU1, ARHGAP26, ARHGAP30, ARHGEF6, ARHGEF7, ARMCX5, ARPC4, ARTN, ASIC1, ASIC2, ASL, ASPG, ATAD3C, ATF4, ATG7, ATP1B2, ATP2B4, ATP6V1C1, ATRAID, BAG6, BCL11B, BEX3, BICC1, BTK, C12orf75, C1D, C1QTNF12, C1QTNF8, C20orf204, CA5B, CACNA1A, CACNA1C, CACNA1G, CACNG3, CALCR, CALR, CAMK2A, CAMTA1, CAP1, CAPN14, CARD11, CBFA2T2, CBL, CCKBR, CD63, CDH5, CDK2AP1, CDK5R2, CDKL5, CDKN1C, CELF6, CEP152, CEP85L, CFAP141, CHCHD6, CHST11, CHST7, CHUK, CIB4, CIC, CMIP, CNOT4, CNTN1, COL11A2, COL23A1, COL26A1, COL6A3, COMMD8, CRISPLD2, CSMD2, CSNK2A2, CTIF, CYP11A1, DBX1, DCLRE1C, DCUN1D1, DDRGK1, DDX27, DEDD2, DENND1A, DGCR2, DHFR, DHX40, DIS3L2, DNAH11, DNAH7, DNAH9, DNHD1, DNM3, DPYD, DPYSL4, DRD4, DSCAML1, DUOX1, DVL1, EBF2, EEFSEC, EEIG2, ELF3, ESPL1, ESRRB, ESRRG, ETV4, EXT1, FAAH, FAM124A, FAM177A1, FAM53C, FAM78A, FBXL17, FGF14, FGGY, FKBP6, FOSB, FOXR1, FRMD1, FXYD5, FYCO1, FYN, GABRB3, GALNT14, GAS2L3, GDA, GDNF, GEN1, GFY, GID4, GIPC2, GLDN, GLI3, GLS, GOLGA3, GPC6, GPD1L, GPX6, GRAMD4, GRID2IP, GRIK4, GRIN2D, GRM6, GRM7, GRSF1, GSG1L, GTF2F1, GULP1, H2AZ2, HDAC1, HES1, HHEX, HLA-DQB1, HLTF, HOXC11, HS3ST1, HSD11B1L, HSPA1L, HTATIP2, HYPK, ICMT, IFFO2, IFNGR2, IFT172, IGSF21, INPP4B, INPP5A, INSYN2A, INTS15, INVS, JAZF1, JPH2, JPT1, KCNAB3, KCNH8, KCNJ9, KDM4B, KIAA1217, KIF13B, KIF26B, KIF2C, KIFC2, KIRREL3, KREMEN1, LCE1C, LDB3, LGR4, LRFN1, LRIT3, LRRC18, LTB4R, LUC7L2, LY6G6D, MAG, MAN1A2, MARCKS, MARK2, MCC, ME1, METTL15, MFHAS1, MFSD2A, MIA2, MIER3, MN1, MOB2, MOG, MORN1, MRM1, MROH6, MSH6, MTF2, MVB12B, MYDGF, MYH10, MYO18A, MYO18B, MYO9A, MYOM3, NBEA, NCKIPSD, NCOA3, NCR2, NEURL1B, NGF, NLRX1, NR3C2, NRG1, NTRK1, NUBPL, OPCML, OR1J2, OR52W1, OTX1, PACSIN1, PALM, PARD3, PAX5, PBDC1, PBXIP1, PCDH9, PCDHGA4, PCGF3, PFKP, PFN2, PGAM1, PHF21B, PHIP, PHYHIPL, PIP5K1B, PKDCC, PLA2G7, PLBD2, PLEKHA1, PLLP, PLPPR3, POGK, PON2, POU4F3, POU6F2, PPEF1, PPIL6, PPP1R18, PPP2R5E, PRDM11, PRDM16, PRKCE, PRPH, PSAT1, PSMD4, PSTPIP1, PTBP1, PTGER3, PTH2R, PTK6, PTPN9, PTPRN2, QRICH1, QTGAL, RABEP1, RAP1GAP2, RASGRP2, RASSF1, RBFOX2, RBM3, RBP4, RERE, RFLNB, RIPOR1, RNASE1, ROBO2, RPL39, RPSA, RRAS2, RRP1B, RUNX2, S1PR4, SALL1, SAMD13, SC5D, SCGB3A1, SCN4A, SDHC, SEC14L2, SELENOI, SENP6, SERAC1, SHANK2, SHC4, SHMT1, SIGLEC5, SIM2, SIPA1L2, SLC15A1, SLC27A1, SLC35F3, SLC4A5, SLCO6A1, SMAD6, SMARCAD1, SMYD5, SNED1, SNTG1, SORCS2, SOX13, SPHK2, SRP14, SSH1, ST14, STARD13, STRADB, SYBU, SYCE1, SYNE1, SYNE4, SYNPR, SYT5, SZRD1, TBPL2, TBX1, TBX20, TBXA2R, TBXT, TCERG1L, TCF7, TDRD9, TEKT4, TENM4, TEX30, TGFB1, TGFB3, TGFBR2, TGM3, TMEM204, TMEM63A, TNFRSF9, TNIP1, TNRC6B, TOMM22, TOPBP1, TPO, TRAPPC9, TRIM27, TSKS, TSNARE1, TSPAN13, TTBK1, TTC7A, TWIST1, UBASH3B, ULK2, UMODL1, USP6NL, UTRN, VCF1, VIPR2, VPS33A, VSIG10L, VTI1A, VWC2, WASF1, WDR1, WSCD1, XIRP1, XKR4, ZBTB12, ZBTB33, ZDHHC18, ZHX3, ZIC4, ZNF12, ZNF175, ZNF3, ZNF354A, ZNF512, ZNF696, ZNF770, ZNF836, ZSCAN1
